Gene lists read by software from the paper's tables and supplementary files (Rummagene). Names were converted to human gene symbols, whatever the organism studied; row order is not kept.

Genes (273): ABCA3, ACACB, ACER3, ACO2, ACSM3, ACTBL2, ACTN1, ADAMTSL4, ADAMTSL5, ADARB2, AGPAT4, ALG8, ALPP, AMOTL1, AMOTL2, ANKRD49, ANXA3, APBB2, APCDD1L, APOBEC3D, APOBEC3G, APOBEC3H, ARAP1, ARHGAP42, ARHGEF17, ASRGL1, BASP1, BCAR1, BCL11A, BCL2, BCL2L14, BDH1, BICDL1, BIRC2, BIRC3, BRME1, BTNL9, C22orf31, CA11, CACNA1B, CASP14, CAV1, CAV2, CAVIN1, CBX7, CCBE1, CCDC160, CCDC191, CCDC90B, CD2, CD6, CD8A, CD8B, CDA, CEP126, CFAP300, CHAF1B, CHORDC1, CHPF2, CHPT1, CLDN10, CLDN3, CLGN, CLIC6, CLPB, CNTN5, COL4A6, CPA4, CRB2, CRTAM, CSMD3, CUL9, CX3CL1, CXCR6, CYP4Z1, DCUN1D5, DKK3, DLX1, DLX2, DNAJC6, DRC9, DYNC2H1, E2F2, EFCAB6, EFEMP1, EHD2, EMP2, ENDOD1, ERO1B, EXT2, EYA2, EZH2, F3, FAM149A, FAM222A, FAM3B, FAM53B, FASLG, FBF1, FBLIM1, FCHSD2, FEZ1, FGF5, FLII, FOLR3, FRMD5, FSCN1, FSTL3, GABRP, GAS6, GLP2R, GRIN2C, GRIPAP1, GZMH, GZMM, HACL1, HTR1D, ICA1, IGFBP6, IL17RB, INTS4, IRX6, ITGA5, JPH2, JRKL, KANK4, KASH5, KCTD21, KHDC1L, KIF25, KIFC3, KLK5, KLRB1, KLRG1, KLRK1, KRT17, KRTAP2-1, L1CAM, LETM2, LHX2, LIG1, LMO4, LRRN4, MAJIN, MAP3K14, MAP4K1, MAP7D3, MCCC1, MCM5, MDH1, MEAK7, MED17, MEI1, MGAT3, MMP1, MMP10, MMP13, MROH8, MSX2, MTMR2, MYB, MYO3A, NARS2, NEFH, NGF, NLRC3, NT5E, NUMA1, NUP210, NXN, OLFM1, OXER1, P2RY2, PAAF1, PANX1, PARVA, PEA15, PICALM, PIK3R3, PLA2G2D, PLCB3, PLCD3, POU2AF1, POU2AF3, PPME1, PPP1R3E, PPP1R3F, PPT2, PRDM15, PRKAB2, PRSS23, PSG1, PSG11, PSG2, PSG3, PSG4, PSG5, PSG6, PSG7, PSPC1, PVRIG, PXN, PYGL, QSOX1, RAB11FIP5, RAB38, RAB6A, RALGPS1, RANBP17, RAPGEF3, RELT, RHBDL3, RHOD, RPS6KA4, RRAS2, SACK1E, SAMD4A, SAP30L, SCML4, SEMA4D, SERPINH1, SFI1, SFXN3, SH2D1A, SH2D5, SH3TC2, SIGLEC8, SKAP1, SLC12A4, SLC16A2, SLC22A15, SLC36A4, SLC38A4, SLC38A5, SLC51A, SLC6A2, SLC7A5, SNX33, SPANXB1, SPRYD3, SRPX2, SRSF8, STAG3, STX3, SVIP, SYCP2, SYT16, TAF1D, TBX21, THSD1, TIGIT, TIMM21, TLX3, TMC8, TMEM123, TMEM135, TMT1A, TNFRSF12A, TSKU, TSPAN10, TUBB6, UBASH3A, UBD, VAT1, VEGFC, VGLL1, VSIG1, WNK2, WNT7A, YAP1, ZFR2, ZMAT1, ZNF683
Column: oncotarget-08-111130-s002.docx-0-Supplementary_Table_1_Genes_associated_with_YAP1
Caption: further selected 292 genes that were shared in both gene lists (Supplementary Figure 1B, **Supplementary Table 1**)

Genes (9): E2F1, EGFR, ERBB2, FADD, FGFR1, KLF1, MYC, PIK3CA, SOX2
Column: oncotarget-08-111130-s003.docx-0-Supplementary_Table_2_Fisher_s_exact_test_p_values_for_frequency_comparisons_of_significantly_reoccurring_alterations_by_YAP1_subtypes_1
Caption: was distinguished by amplification of 3q26/28 (PIK3CA, SOX2, and TP63) and deletion of 11q23.1 (**Supplementary Table 2**)

Genes (9): CDKN2A, CSMD1, FAT1, FHIT, KDM6A, LRP1B, NOTCH1, PTEN, PTPRD
Column: oncotarget-08-111130-s003.docx-0-Supplementary_Table_2_Fisher_s_exact_test_p_values_for_frequency_comparisons_of_significantly_reoccurring_alterations_by_YAP1_subtypes_4
Caption: was distinguished by amplification of 3q26/28 (PIK3CA, SOX2, and TP63) and deletion of 11q23.1 (**Supplementary Table 2**)

Paper: PMC5762311
